Gene lists read by software from the paper's tables and supplementary files (Rummagene). Names were converted to human gene symbols, whatever the organism studied; row order is not kept.

Genes (18): ADAM15, CHRNA5, CUL4A, EPB41L5, ESYT1, FLNB, GADD45A, GIT2, LOXL2, MYO1B, OGDH, RBM39, SCRIB, SF1, SF3B1, SLK, TRIP10, WNK1
Column: v1.xml-Table_1-Gene_symbol

Paper: PMC2823379
